Paper: PMC10314879
Source: Rummagene, which extracts columns of genes from supplementary tables. Genes are given as human symbols even where the study used another organism, and not in the table's order.

Column: 432_2022_4050_MOESM1_ESM.docx-0-Molecular_target
Caption: Supplementary file1 (DOCX 27 kb)
Genes (6): ALK, BRAF, CD274, EGFR, MET, TERT
